Paper: PMC7336752
Gene lists read by software from the paper's tables and supplementary files (Rummagene). Names were converted to human gene symbols, whatever the organism studied; row order is not kept.

Column: MGG3-8-e1258-s001.docx-1-Negated_by_a_frequency_of_more_than_3_in_the_internal_laboratory_Exome_database_of_the_Bedouin_population_8
Caption: Click here for additional data file
Genes (31): ARSA IKBKB POTED GPRASP1 PFKFB1 PAGE1 FOXD4L1 ZNF717 GPC3 MCM6 ZNF519 F5 PPP1R2 C1QC H1-6 GPR82 ZNF610 NLRP13 KIF21B PRKDC GUCY2F CPB1 ALAS2 DRP2 KLHL17 ITIH6 OR4C11 MUC4 TMEM8B OR10R2 KIR3DL3
